Paper: PMC8324208
Gene lists read by software from the paper's tables and supplementary files (Rummagene). Names were converted to human gene symbols, whatever the organism studied; row order is not kept.

Column: fimmu-12-724741.nxml--Gene_markers
Caption: to analyze the association between NPM1 and immune marker genes of several immune cells (**Table 2**)  Correlation analysis between NPM1 and immune cell marker gene in TIMER, GEPIA and TCGATumorPCD19MS4A1CD79ACD8ACD8BIL2RACXCR3CXCR5ICOSIL12RB1CCR1CCR5CCR4CCR8HAVCR1IL21RIL23RCCR6FOXP3NT5EIL7RPDCD1CTLA4LAG3NOS2IRF5PTGS2CD163MRC1CD209CCL2CD86CD68CD14CD33ITGAXB3GAT1KIR3DL1CD7FCGR3ACD55ITGAMCD1CTHBDNRP1
Genes (46): IL2RA, B3GAT1, CCR5, PDCD1, CTLA4, NRP1, CD19, FOXP3, CD55, CCR4, IRF5, CD68, LAG3, FCGR3A, CD1C, CD163, CCR6, CD86, CD79A, IL12RB1, NT5E, IL7R, IL21R, PTGS2, CD7, CD8A, CD8B, CD209, CD33, ITGAM, CCR8, CCL2, HAVCR1, MRC1, ITGAX, CCR1, IL23R, THBD, CXCR3, OCA2, MS4A1, CD14, KIR3DL1, ICOS, CXCR5, NOS2
